Gene lists read by software from the paper's tables and supplementary files (Rummagene). Names were converted to human gene symbols, whatever the organism studied; row order is not kept.

Genes (72): KRT78, LCN1, CST4, KRT1, FABP5, CST2, ORM1, JUP, KRT84, LGALS7, BPIFA2, S100A8, HSPB1, ANXA1, PIP, KRT36, S100A11, ANXA2, KRT4, KRT76, KLK1, ACTN4, LYZ, TGM3, ACTA2, SCGB1D2, CALML5, SPRR2E, DCD, MUC5B, KRT17, ZG16B, DSP, CRNN, H4C1, HBB, DMBT1, LTF, KRT9, TXN, AZGP1, ACTB, KRT6B, KRT74, SPRR1A, AMY1A, KRT6A, CALML3, YWHAE, ENO1, CA6, CSTA, WFDC2, S100A9, YWHAZ, ALB, CST1, KRT10, SFN, GAPDH, GSTP1, SPRR2D, KRT5, KRT14, JCHAIN, S100A7, C6orf58, KRT16, KRT2, KRT13, PIGR, MPO
Column: 41598_2018_34791_MOESM2_ESM.xlsx-Saliva-Unnamed_2
Caption: vaginal fluid contaminated fingers (n = 6 samples each) are listed in Supplementary Tables **S3**  TableS3

Genes (53): S100A11, SEMG1, KRT1, KRT5, LTF, YWHAZ, KRT6A, KRT4, DSG3, GAPDH, TXN, ACTB, JUP, FABP5, WFDC2, SFN, DSC2, HSPB1, AZGP1, PFN1, KRT13, DSP, RPLP2, SPRR3, PPL, IVL, APOA1, ALB, CAST, CALML3, SPINK5, ACTA2, ANXA1, KRT10, PLIN3, KRT6B, S100A8, CSTA, KRT17, KRT14, UBB, AHNAK, KRT16, HBB, PEBP1, CALML5, PIP, IL1RN, ANXA2, KRT2, S100A7, CRNN, SEMG2
Column: 41598_2018_34791_MOESM4_ESM.xlsx-vaginal_fluid-Unnamed_2
Caption: fingers (n = 6 samples each) are listed in Supplementary Tables S3, S4 and **S5**  TableS5

Genes (51): FLG, CSTA, KRT4, KRT16, KRT17, SETX, HBA1, KRT13, S100A9, KRT5, AZGP1, SRCAP, KRT33B, SERPINA12, CHD3, ALB, DNTTIP1, KRT31, MYH8, FLG2, KRT6A, KRT10, LRP2, KRT34, FABP5, KRT9, CASP14, KRT14, PFAS, KRT19, DSP, UBA52, KRT1, SORL1, PCDH11Y, S100A7, PIP, JUP, MYH6, KRT84, S100A8, SHROOM3, DCD, HBB, LTF, PTCHD3, KRT2, TXN, KRT36, KRT6B, CALML5
Column: 41598_2018_34791_MOESM6_ESM.xlsx-Protein_ID-Unnamed_2
Caption: The majority of the proteins reported in this work (Fig. 1b and Supplementary Table **S7**)  TableS7

Genes (34): FABP5, KRT16, APOA2, PSAP, LYZ, KRT6B, SECTM1, KRT10, KNG1, UMOD, PTGDS, TF, KRT17, KRT1, CDH1, CALML5, ORM1, AHSG, QPCT, RNASE2, KRT9, KRT2, S100A7, TTR, VASN, KRT14, HSPG2, CST4, AZGP1, CD14, KRT5, ALB, AMBP, PIP
Column: 41598_2018_34791_MOESM3_ESM.xlsx-urine-Unnamed_2
Caption: fluid contaminated fingers (n = 6 samples each) are listed in Supplementary Tables S3, **S4**  TableS4

Paper: PMC6219553
